Paper: PMC13545373
Gene lists read by software from the paper's tables and supplementary files (Rummagene). Names were converted to human gene symbols, whatever the organism studied; row order is not kept.

Column: v1.xml-Table_2-Gene
Genes (8): ABCA4, ADGRV1, EYS, MFSD8, PDE6A, PROM1, SRD5A3, USH2A

Column: mmc1.pdf-0-Gene
Genes (6): GUCA1A, NR2E3, PROM1, RPGR, TULP1, USH2A

Column: mmc1.pdf-1-FSCN2
Genes (9): ARL6, BBS1, BBS12, CNGB1, EYS, PDE6A, PROM1, RHO, SAMD11

Column: mmc1.pdf-2-Unnamed_9
Genes (7): ABCA4, ALMS1, CA4, NPHP4, PROM1, PRPH2, USH2A

Column: mmc1.pdf-3-Unnamed_13
Genes (8): ABCA4, BBS10, CNGA1, EYS, POMGNT1, RPGR, TBC1D32, USH2A

Column: mmc1.pdf-4-Unnamed_9
Genes (7): MTTP, PCDH15, PNPLA6, PRCD, PROM1, RPGRIP1L, SEMA4A

Column: mmc1.pdf-4-Unnamed_14
Genes (5): ADGRV1, BEST1, CDHR1, NR2E3, PDE6B

Column: mmc1.pdf-5-No_Variant
Genes (8): ADGRA3, ADGRV1, EYS, MFSD8, MYO7A, PDE6B, PRPS1, USH2A

Column: mmc1.pdf-6-Unnamed_13
Genes (9): ALMS1, CCT2, EYS, GRN, IMPG2, MFSD8, PDZD7, PROM1, USH2A

Column: mmc1.pdf-7-KIF3B
Genes (8): ADGRV1, APOB, CDHR1, FSCN2, MYO7A, RP1L1, SEMA4A, USH2A

Column: mmc1.pdf-8-RP1L1
Genes (10): CNGB1, EYS, GDPD1, IMPG2, MFSD8, POC5, PRPF31, RHO, RP9, SRD5A3

Column: mmc1.pdf-9-Unnamed_13
Genes (10): ABCA4, CDH23, CNGB1, EYS, MYO7A, RBP3, RHO, RPE65, RPGR, VWA8

Column: mmc1.pdf-10-BBS12
Genes (8): ADGRV1, BBS10, EYS, MKKS, PDE6A, PRPF31, RDH12, SRD5A3

Column: mmc1.pdf-11-Unnamed_10
Genes (9): ABHD12, CEP290, CNGA1, CRB1, EYS, MERTK, PROM1, RDH12, TTLL5
